Paper: PMC8446559
Gene lists read by software from the paper's tables and supplementary files (Rummagene). Names were converted to human gene symbols, whatever the organism studied; row order is not kept.

Column: CAM4-10-6416-s001.docx-1-Gene_name
Caption: and gliomas of different grades using tissue arrays and IHC analysis (Figure 1A, Table **S1**)  Table S1‐S2  Click here for additional data file
Genes (56): ANG, BDNF, BMP4, BMP6, CCL1, CCL11, CCL13, CCL15, CCL17, CCL18, CCL2, CCL20, CCL22, CCL23, CCL24, CCL26, CCL5, CCL7, CCL8, CNTF, CSF1, CSF2, CX3CL1, CXCL12, CXCL13, CXCL6, CXCL9, EGF, FGF6, FGF7, FLT3LG, GDNF, IFNG, IGF1, IGFBP1, IGFBP2, IGFBP4, IL10, IL13, IL15, IL16, IL1A, IL1R1, IL2, IL3, IL4, IL5, IL6, IL7, KITLG, LEP, NAP1L4, PDGFB, TGFB1, TGFB3, TNFSF14
